Paper: PMC9009694
Gene lists read by software from the paper's tables and supplementary files (Rummagene). Names were converted to human gene symbols, whatever the organism studied; row order is not kept.

Column: pone.0267017.s005.docx-0-Target_gene
Caption: proteins and tumour suppressors, such as Ras, GRHL3, CHL1, PDCD4, PTEN, RECK and HNRPK (**S2 Table**)  Predicted protein targets of miR-21 in human by bioinformatics analysis.(DOCX)  Click here for additional data file
Genes (380): AAK1, ABCD2, ABHD10, ACBD5, ACVR1C, ACVR2A, ADGRG2, ADNP, AGO2, AGO4, AIF1L, AKIRIN1, ALX1, ALX4, ANKRD33B, ANKRD46, AP1AR, AP3M1, AP5M1, ARHGAP24, ARHGEF12, ARMC10, ARMCX1, ASF1A, ATXN3, BAHD1, BCAS3, BCL11B, BCL2, BCL7A, BEST3, BMP3, BMPR2, BNC2, BOLL, BRWD1, BRWD3, BTG2, C11orf87, C17orf75, CADM1, CADM2, CASKIN1, CBX4, CCDC171, CCL1, CCL20, CCL22, CCR7, CD47, CD69, CDC25A, CDK6, CDKN2C, CHD7, CHIC1, CMC1, CNOT6, CNOT8, CNTFR, COL4A1, COQ10B, CPEB3, CREBL2, CREBRF, CRIM1, CRYBG2, CSRNP3, CYB5R4, DAG1, DAZL, DCAF7, DCUN1D3, DMRTC1B, DNAJA2, DNAJB14, DNAJC16, DST, DUSP8, EDNRB, EFNA2, EGR3, EHD1, EIF4EBP2, ELF2, EPHA4, ERG, ESM1, ETNK1, EXTL3, FAM107B, FAM13A, FASLG, FAT3, FBXO11, FBXO28, FCHO2, FGD4, FGF18, FGF7, FHDC1, FIRRM, FMN1, FOXG1, FOXP1, FOXP2, FRS2, FTO, FZD8, GAB1, GABRB2, GATAD2B, GID4, GLCCI1, GLIS2, GLYR1, GMFB, GNG12, GPC4, GRAMD2B, GTPBP1, GTPBP10, GXYLT1, HDAC9, HECTD1, HGF, HIPK3, HNRNPK, HNRNPU, HRK, HSPA13, HYCC2, IFFO2, IL12A, IL6R, IL6ST, JAG1, JPH1, KAT6A, KBTBD6, KBTBD7, KCNA1, KCNK10, KDM7A, KLF12, KLF3, KLF5, KLF6, KLF9, KLHL15, KLHL42, KPNA4, KRIT1, LANCL1, LCOR, LEMD3, LIFR, LMBR1, LRP6, LRRC57, MAP2K3, MAP3K1, MAP3K8, MAPK1, MAPK10, MARCHF5, MARCHF6, MATN2, MBLAC2, MBNL1, MBNL3, MCAM, MCMBP, MEF2C, MEGF9, MEIS1, METAP1, MIA3, MICAL2, MICALL1, MINDY2, MKX, MOSMO, MPRIP, MRPL45, MRPL49, MSH2, MSL1, MSX1, MTAP, MTHFD1, MTMR12, MXD1, MYCL, NAA50, NBEA, NECTIN3, NEGR1, NELL2, NETO2, NFAT5, NFIA, NFIB, NHS, NIPAL1, NIPBL, NPAS3, NTF3, NUDT5, OLR1, OSR1, PAG1, PAIP2B, PAN3, PANK3, PBRM1, PCBP1, PCBP2, PCSK6, PDCD4, PDE3A, PDZD2, PDZD8, PELI1, PFKM, PHF14, PI15, PIK3R1, PIKFYVE, PITX2, PLAG1, PLD1, PLEKHA1, POC1B, POM121C, PPP1R3A, PPP1R3B, PPP3CA, PRKCE, PRP4K, PRRG4, PSRC1, PTGR3, PTPN14, PTPN9, PURA, PURB, PURG, PYGO1, RAB11A, RAB22A, RAD21, RALGPS2, RASA1, RASA2, RASEF, RASGRP1, RAVER2, RBM22, RBMS3, RBPJ, RDX, RECK, RELCH, RETSAT, RFFL, RGS7BP, RHOB, RMND5A, RNF111, RNF24, RNFT1, ROBO2, ROR1, RP2, RPP25, RPRD1A, RPS6KA3, RSAD2, RSRC2, RTN4, RYBP, S100A10, SAMD8, SASH1, SATB1, SCML2, SCRN1, SEMA3A, SEMA3E, SERP1, SESN1, SESN3, SESTD1, SKI, SKP2, SLC10A7, SLC16A10, SLC2A4RG, SLC30A10, SLC8A3, SLMAP, SMAD7, SMARCD1, SNTB2, SNX11, SNX19, SNX29, SOCS6, SOWAHC, SOX2, SOX5, SOX6, SOX7, SPART, SPPL3, SPRY1, SPRY2, SPRY4, SRL, SRSF3, ST3GAL6, ST6GAL1, STAG2, STAT3, STK40, STRN, SUZ12, TADA2A, TAGAP, TBX2, TENM4, TENT5A, TESK2, TET1, TGFB2, TGFBI, TGFBR2, THBD, THRB, TIAM1, TIGD2, TIMP3, TLK2, TMEM170A, TMEM260, TNKS, TNPO1, TNPO3, TNRC6B, TNS1, TRAPPC8, TRIM33, TRMT5, TRPM7, TSPAN2, UBE2D3, UBN2, UBR3, UNC80, VASH2, VCL, VHL, VTA1, WNK3, WNT2B, WWP1, XKR4, XKR6, XKR8, YAP1, YOD1, ZBTB47, ZBTB8A, ZCCHC3, ZFP36L2, ZNF207, ZNF367, ZNF704, ZSWIM6
